Paper: PMC9847135
Gene lists read by software from the paper's tables and supplementary files (Rummagene). Names were converted to human gene symbols, whatever the organism studied; row order is not kept.

Column: v1.xml-Table_4-IUPHAR_Namea
Genes (5): CCR2 CCR5 CCR7 CCR9 CXCR4
